Paper: PMC5914287
Source: Rummagene, which extracts columns of genes from supplementary tables. Genes are given as human symbols even where the study used another organism, and not in the table's order.

Column: sdata201867.nxml--Division
Caption: Census-tract-based validation for the conterminous US (**Table 4**)  Model effectiveness assessment results by Division for 2000 population productsconterminous USD1D2D3D4D5D6D7D8D9
Genes (6): MAB21L3 ACKR2 DIO2 CENPX UBA7 DIO3
